Source: Rummagene, which extracts columns of genes from supplementary tables. Genes are given as human symbols even where the study used another organism, and not in the table's order.

Genes (5): CD4 CD5 CD8A FCER2 MPO
Column: 1746-1596-7-143.nxml--negative
Caption: protein. Whereas, the tumor cells were negative for CD1a, CD3, CD4, CD5, CD8, CD10, CD**2**  Immunohistochemical profile of the tumor cells in our splenic HS caseCD1aCD3CD4CD5CD8MPOEMACam 5.2CD23

Paper: PMC3488516
